Paper: PMC11430137
Gene lists read by software from the paper's tables and supplementary files (Rummagene). Names were converted to human gene symbols, whatever the organism studied; row order is not kept.

Column: biomolecules-14-01095.nxml-Table_4-Variable; biomolecules-14-01095.nxml-Table_5-Marker
Genes (5): IL10, IL4, IL7, IL9, NRP1
